Paper: PMC13717332
Gene lists read by software from the paper's tables and supplementary files (Rummagene). Names were converted to human gene symbols, whatever the organism studied; row order is not kept.

Column: jmir-v28-e88341-s002.docx-0-
Genes (19): RPS20 RPS19 RPS27 RPS24 RPS25 HTR1E RPS18 RPS28 RPS17 RPS16 RPS15 RPS29 RPS23 RPS5 PSMD1 FAU RPS26 RPS21 RPS13
